Source: Rummagene, which extracts columns of genes from supplementary tables. Genes are given as human symbols even where the study used another organism, and not in the table's order.

Genes (45): BCAM ADPRS ASCC1 ADA AGO4 AK1 ACTR5 BARD1 ARL6IP1 ALKBH3 ASCC3 ATRIP BABAM1 BAP1 AQR ABL1 BCAP31 APEX2 ADCY6 ACTR8 APRT BRIP1 BLM ACTB ASCC2 ATM BOLA2 ALKBH5 AK3 APEX1 BRCA2 BAZ1B APBB1 ATR ACTL6A BRCA1 ADRM1 BRF2 ALYREF ACD BRCC3 ALKBH2 AAAS BABAM2 ABRAXAS1
Column: 12864_2024_10055_MOESM1_ESM.xlsx-table_s1-Supplementary_Table_1_450_DDR_gene_list_download_from_MSigDB

Genes (45): DUT CDK2 DTL DAD1 DDB1 EIF1B CHD1L DDB2 CSTF3 COPS5 CDK7 COPS4 DCTN4 CLP1 CMPK2 DCLRE1C CUL4B COPS7A CUL4A COPS2 DGUOK CCNA2 DNA2 CHEK1 CDA COPS6 CCNH COPS3 EDF1 CENPX DCLRE1B CLSPN DNTT DCLRE1A DGCR8 CETN2 CENPS CCNA1 COPS7B ELL CCNO COPS8 CHEK2 COX17 CANT1
Column: 12864_2024_10055_MOESM1_ESM.xlsx-table_s1-Unnamed_1

Genes (45): FANCL ERCC3 GPX4 GTF2H1 ERCC6 FTO GMPR2 FANCB GSDME ERCC2 FANCM FAAP100 GTF2A2 FANCD2 FANCG FANCF EYA1 GEN1 FAAP20 GPS1 GTF2B GTF2H4 FANCA FAN1 ERCC4 ERCC8 FAAP24 FANCE EME2 EYA2 ELOA GTF2H5 GTF2H2 FANCI GTF2H3 EP300 EYA4 GTF2F1 EXO1 EYA3 FANCC FEN1 ERCC5 EME1 ERCC1
Column: 12864_2024_10055_MOESM1_ESM.xlsx-table_s1-Unnamed_2

Genes (45): H2AZ2 H3-4 H2BC6 H4C5 H4C16 H2BC17 H2BC7 H2BC4 H2BC12L H2BC1 H2BC10 GUK1 H2AC19 H2AC7 H4C1 H4C15 H2AC20 H2BC15 H2AC14 H2AJ H4C2 H2BC12 H2AC8 H4C4 H4C13 H4C14 H2BC3 H2BC11 H2BC26 H2AB1 H4C11 H2BC9 H4C12 H2AC18 H2BC5 H2BC13 H2BC14 H2BC21 GTF3C5 H2BC8 H2AC6 H2AZ1 H4C3 H2AC4 H2AX
Column: 12864_2024_10055_MOESM1_ESM.xlsx-table_s1-Unnamed_3

Genes (43): MSH6 INO80E HMGB1 ISG15 MRPL40 LIG1 MRE11 HCLS1 MBD4 MAD2L2 MUS81 MPG MSH3 ITPA INO80D INO80C H4C8 IMPDH2 KDM4A MLH1 KPNA2 MUTYH H4C9 MPC2 INO80B LIG4 KAT5 MCRS1 H4C6 HMGN1 MAPK8 LIG3 ISY1 KDM4B HERC2 MLH3 HPRT1 MSH2 MNAT1 HUS1 INO80 MGMT MDC1
Column: 12864_2024_10055_MOESM1_ESM.xlsx-table_s1-Unnamed_4

Genes (45): NUDT21 PIAS4 PIAS1 NFRKB NEIL3 PCLAF PNKP NT5C NSD2 PARG PCNA PARP3 NEIL1 NT5C3A NPR2 PMS2 NPLOC4 PIAS3 NFX1 NME4 NCBP2 PARP4 PAXIP1 NELFE NUDT9 OGG1 PNP POLD1 NELFCD NHEJ1 NTHL1 POLD2 POLB PALB2 PDE6G NME1 POLA2 PARP2 NME3 NEIL2 NBN PARP1 POLA1 PDE4B NELFB
Column: 12864_2024_10055_MOESM1_ESM.xlsx-table_s1-Unnamed_5

Genes (45): RAD50 POLR2I POLR3GL POLR2B POLM POLR2C RAD23B PPP5C PRIM1 POLR3C PRKDC RAD17 POLR1H POLN POLD4 POT1 PPIE POLR2D PRPF19 POLR2H POLR2E RAD18 POLD3 POLQ POLR2J RAD1 PPP4C POM121 POLE4 PPP4R2 POLR1C POLI POLR2A POLE POLR2G RAD23A POLL POLK POLH POLR2F POLE3 POLR2K POLE2 POLR1D POLR2L
Column: 12864_2024_10055_MOESM1_ESM.xlsx-table_s1-Unnamed_6

Genes (45): SIRT6 RAD51 SF3A3 RFC3 RNF4 RAD51D RFC5 RMI1 RPA4 RPA1 RAD52 RBBP8 RAD54B RUVBL1 RHNO1 RAD51B RMI2 RNF111 SDCBP SEC61A1 RRM2B RBX1 RNMT RFC2 RFC1 SAC3D1 RAD54L RPS27A RNF168 RALA RAD51C RAE1 RIF1 RPA3 RAD51AP1 RFC4 RTEL1 REV1 RNF8 RCHY1 SEM1 REV3L RAD9A RAD9B RPA2
Column: 12864_2024_10055_MOESM1_ESM.xlsx-table_s1-Unnamed_7

Genes (45): SRSF6 TOPBP1 SURF1 TAF9 TERF1 SSRP1 SMAD5 TCEA1 SSBP1 TAF13 SUMO1 TDG TERF2IP TIMELESS TFPT SLX4 TARBP2 SMUG1 SNAPC4 SUMO3 SUPT4H1 TMED2 TERF2 TOP3B TIPIN TAF12 SUMO2 TDP2 TK2 SLX1B SUPT5H TAF6 SPIDR SLX1A TDP1 TAF1C SMARCA5 TOP3A SNAPC5 SPRTN STX3 TINF2 TAF10 TP53 TP53BP1
Column: 12864_2024_10055_MOESM1_ESM.xlsx-table_s1-Unnamed_8

Genes (45): VPS37B UBA52 UBB YY1 XPC XRCC5 UBE2B TRIM25 XRCC2 UBE2I UMPS UNG ZNF707 UBE2T USP1 UBXN1 XAB2 USP7 ZWINT UBA7 UFD1 UBE2L6 TYMS XPA TSG101 USP11 UBE2V2 UVSSA XRCC6 ZNF830 USP45 VPS37D UBC WRN UPF3B XRCC1 USP43 XRCC3 VPS28 WDR48 UIMC1 XRCC4 USP10 VCP UBE2N
Column: 12864_2024_10055_MOESM1_ESM.xlsx-table_s1-Unnamed_9

Genes (76): FANCA PCLAF EME1 BRCA2 H2BC8 RFC3 RAD51AP1 NELFE H2BC7 POLQ H2BC9 POLD1 H4C5 BRIP1 POLE2 DNA2 DCLRE1C EYA1 ADCY6 NME1 EXO1 H4C14 KPNA2 H2AX FANCB RAD54L CHEK1 FAAP24 H2BC11 UBE2T CLSPN NEIL3 CHD1L FANCD2 EYA2 TYMS RAD9A POLN CCNA2 FEN1 ZWINT LIG1 NSD2 RHNO1 RTEL1 H2BC6 H4C8 H2BC15 EME2 H4C12 RAD54B MUTYH TRIM25 PRIM1 RMI2 FANCG H2AZ1 H2BC17 CHEK2 CCNO SAC3D1 CDA RAD51 FANCE BARD1 DTL FANCI MSH2 ZNF707 POLA2 XRCC2 PCNA XRCC3 UPF3B RFC4 BLM
Column: 12864_2024_10055_MOESM1_ESM.xlsx-table_s2-Supplementary_Table_2_76_DDR-related_DEGs

Paper: PMC10851502
